Source: Rummagene, which extracts columns of genes from supplementary tables. Genes are given as human symbols even where the study used another organism, and not in the table's order.

Genes (15): ACTA2, CCL2, CXCL10, CXCL11, CXCL8, ENG, GAPDH, ICAM1, IL33R, IL6, NAMPT, PTX3, RELA, SOX17, VCAM1
Column: 41598_2025_16418_MOESM1_ESM.docx-0-Target

Paper: PMC12488963
